Gene lists read by software from the paper's tables and supplementary files (Rummagene). Names were converted to human gene symbols, whatever the organism studied; row order is not kept.

Genes (6): FN1, COL3A1, COL1A1, GAPDH, ACTA2, ELAVL1
Column: v1.xml-Table_1-Gene

Paper: PMC8390431
